Gene lists read by software from the paper's tables and supplementary files (Rummagene). Names were converted to human gene symbols, whatever the organism studied; row order is not kept.

Genes (65): ARF1 ARFGAP1 ATP4A ATP4B ATP5F1A ATP5F1B ATP5F1C ATP5F1D ATP5F1E ATP5PO ATP6V0C ATP6V1D ATP6V1F CAPZB CHMP1A CHMP2A CHMP4A CHMP6 COX10 COX11 COX15 DNAJC6 EGFR EHD1 EPS15 GOT2 IST1 MDH2 NDUFA12 NDUFA13 NDUFA2 NDUFA5 NDUFA9 NDUFAB1 NDUFB10 NDUFB7 NDUFB9 NDUFS5 NDUFS6 NDUFS8 NDUFV1 NDUFV2 PCYT2 PDCD6IP PIKFYVE RAB21 RAB5B RAB7A RAB8A SDHD SELENOI SNF8 TFAP2A TSG101 UQCRB UQCRFS1 USP8 VPS25 VPS26A VPS29 VPS36 VPS45 VPS4A VTA1 WAS
Column: msystems.00563-22-s0005.xlsx-Table_S1c-Unnamed_1

Paper: PMC9765203
